Paper: PMC9415445
Gene lists read by software from the paper's tables and supplementary files (Rummagene). Names were converted to human gene symbols, whatever the organism studied; row order is not kept.

Column: IANN_A_2112070_SM5280.xls-Table_S3-Unnamed_1
Caption: Supplemental Material  Click here for additional data file
Genes (1485): CEACAM1, BAIAP2L1, ZNF212, ZDHHC6, KIF2A, UHRF1, PLS3, TMEM185A, BMF, DDX42, ZNF319, UBE2D2, SORL1, TDRD7, PIGU, BBS2, SH3BP4, IDS, ZNF689, USF2, GSS, COX10, CPSF3, TRMT2B, DOLPP1, FHL2, PMEPA1, FIGNL1, MRPL40, IRF3, TMEM214, PFKM, OSBPL3, SGTA, PREPL, ZKSCAN3, TXNRD1, JPT1, ATG7, ANKZF1, TMEM60, TTC1, CENPF, HAPSTR1, ARMC1, SLC3A2, LRBA, LEMD3, ATAD1, LEMD1, ANKRD50, UTP25, ZNF791, ZNF839, SPR, SCRN1, STARD10, CWF19L1, YY1, SPIN1, KIFC1, POLR2D, GMNN, COA5, PGAP6, SLC18B1, CLTB, DUSP18, LAMTOR3, YBEY, ATAD2, PAPOLA, ACTR8, ANKMY2, TAPBP, FIBP, THAP11, P2RY6, SWI5, CAPN12, BFAR, PSMG3, SEC61A1, SLC9A7, UPF2, MRPL24, TRAPPC9, CENATAC, UBAP2, VPS25, CREBBP, NUP42, TMEM181, ANKRD22, TRIAP1, ARPP19, MTFP1, PDHA1, NUP35, TSPAN5, ACTR1B, NET1, TRIM45, RABEP1, GLYR1, STAG1, RNF43, ZBED5, MRPS18A, SNRPA, PLPP5, TARBP1, SAMD1, AHCY, SYF2, CHST12, KHNYN, GCAT, PHGDH, SEL1L, UBE2Q1, ARMC7, RTKN, DHTKD1, GMPPA, TPD52, RFC1, TBC1D9B, NQO1, MTX1, F2RL1, PRC1, RITA1, ALG6, IQCB1, PPAT, RNPEP, ZNF318, PRPF3, ABCC10, PTCD2, ABLIM1, AGO1, U2AF2, CHMP2B, SNIP1, ELMO3, DESI1, N4BP2, SEC16A, GPAA1, KIF3B, PTTG1, DUSP11, GRB2, TRIM27, SECISBP2, ARL6IP4, SPINT2, DHX29, MLST8, AATF, CYB561A3, DPAGT1, EIF2D, POLR2H, SPPL2A, AP1S2, OCRL, CPSF2, RHOD, DLGAP5, ALG8, ZNF532, EPCAM, TWSG1, THUMPD1, NAT10, HOOK3, LCA5, EXOC3, THNSL1, CLSTN1, APMAP, ZNF239, SAC3D1, NTAQ1, B4GALT7, TXNDC11, TMEM115, ZSCAN32, ABITRAM, XRCC5, P4HTM, GMPR2, PIGS, NOTCH3, SIRT1, IFRD2, PCF11, TNFRSF12A, TMEM254, E4F1, JADE2, NDUFAF3, NIPSNAP1, RNF19A, TENT4B, ZNF281, RBM4B, UBE2C, MTA3, KRCC1, SMARCE1, XPOT, TTC17, HMG20A, DCUN1D4, NSUN5, DTD1, PSME3, ZNF576, DIS3L2, NRAS, WWP1, GLRX2, BCL9, MRRF, LARGE2, ACBD3, TSLIG3A, CACFD1, FLNB, ABCB7, DNAJB2, FBXO31, ABCF1, TRMT11, NUSAP1, GUCY1A1, HELLS, DERL2, RAB11FIP2, TATDN1, RAB22A, CTDSP1, ZNF581, PRMT3, CDC25A, LRRC8D, COQ9, UBXN4, SIAH1, SMAP2, SCAMP1, ATG14, BRF2, P3H4, MAN2B1, SIL1, ARHGEF16, COA7, ZMYND19, METTL13, AKTIP, PANX1, TSPAN6, RBM23, TLCD3A, RAB2B, MON1B, SHC1, ZCCHC9, TIGD5, IKBKE, CAND1, DHX38, ZNF358, LRRC42, NR2F6, YIPF1, DDX39A, SOX12, MRM2, ZKSCAN1, GPKOW, PHB1, CERK, FBXO34, UBE2V2, COPB1, SESTD1, FTO, ZDHHC13, LONP1, DHPS, ORC3, AP3M2, CANT1, ARFGAP1, GPR137B, C6orf136, PHF20, CZIB, PGP, DHX33, AGMAT, CNN2, STYXL1, BARD1, OIP5, CYB561, MSTO1, ATPAF1, RPE, CKS1B, MBOAT7, MKRN2, IPO13, DHRS1, MCU, PPL, AMMECR1, GSE1, DHX32, AGGF1, CKAP5, PDE8A, MED28, DHX40, SNF8, FNBP1L, PTPN3, TMEM8B, MIOS, SHB, MYPOP, SASS6, FCHSD2, ELL3, TRIM68, APOOL, ATIC, MTIF2, TRIM26, DNMT1, ARMC10, RBM10, PIGQ, LZTR1, CUL2, FAM13B, TCEAL8, DENND2B, INTS13, BAG6, MAP3K4, EFNA4, ETV4, TLCD1, GALM, GANAB, CERS6, NUP107, COPS6, USP9X, CYGB, LMNB2, PSAT1, PSTK, NUCKS1, TOM1, SFXN4, PPIH, NNT, ECI2, COG7, WLS, DAZAP1, GNAI3, TMC4, PRSS22, NCAPD3, SACK1D, BABAM2, CERT1, PDHX, PCGF2, MIMS2, COQ3, KIF11, MPPE1, BEX4, GRHPR, RNF167, PIGF, MED12, MMACHC, OXSM, HTATIP2, LMAN2L, CDC25B, PANK1, RAB1B, SMG7, RASSF6, SFT2D3, API5, NVL, DHDDS, SMARCAD1, UQCRC2, OCIAD2, EMC6, VPS45, GHDC, VPS39, CPSF6, ANKRD46, MCRIP2, UNG, ACVR1, UBN1, GTF2IRD1, TJP3, ITPK1, BAZ1A, DCAF4, TUBA4A, RAB15, SRXN1, SPP1, TMEM138, XPO5, MIS12, PIH1D1, CISD1, NT5C3A, STRADB, NUP85, DCAF12, BRWD1, VPS54, TNFRSF21, ANXA11, SETD2, CLBA1, EIF2B4, TOR1B, TM7SF2, VKORC1L1, GTF3C2, ATP13A2, C2orf42, SLC38A9, GOLGA1, HIRIP3, KHDC4, PFAS, TSEN54, SEPHS1, MTDH, CSTF3, TBK1, PI4KA, SMYD5, PYCR1, CDC20, HNRNPC, ZMYM5, RNF44, SKIC2, LUC7L3, SULF1, MFAP1, ACBD6, BABAM1, ACTL6A, RSBN1, AAMP, XPO1, FRK, UCKL1, CDCA4, ZNF280C, PITPNA, UBL4A, PRRX1, RBM28, AFTPH, RAD51AP1, RNMT, PSMD10, MTFR1, TENT4A, HJURP, FLVCR1, MYO6, PALB2, FAM162A, SLX4IP, ASPM, CHPF, RINT1, RNF121, POLE, SLC1A4, NAA40, RCOR3, CMBL, HIBCH, SMARCC1, USB1, RUNDC1, RSKR, COASY, AQP11, FAM161A, TRPM4, NT5E, NDUFAF1, DENR, CGGBP1, FBXO28, ITPA, YARS2, SNUPN, COG2, CSTF2, DESI2, FSAF1, NFXL1, INSIG2, SLC39A11, GOLGA2, CLK1, STRN3, CCM2, MED20, DDX27, PIGC, CNOT12, NUP210, KICS2, PRPF19, GGPS1, RNF214, ELOVL5, MRPL13, ATL2, GPCPD1, TOP6BL, MYOF, NIF3L1, SUB1, ARPIN, ENO2, SUGCT, TBCK, LRRC8A, PIP4K2C, CDK5R1, HDHD5, SCAMP2, STAU2, RABL6, FAM174C, STAMBP, EPHB3, CCDC86, GORAB, CPSF4, SRD5A1, EXT2, GEMIN4, GAA, ILF3, DDX46, AMMECR1L, TUFT1, UBN2, GRPEL1, CDC5L, XPO7, PITPNM1, TEDC2, E2F3, VARS2, SDF2, ADCK2, UBR7, C1orf50, CMC1, TP53I3, LAX1, DRAM2, SAPCD2, ZDHHC16, M6PR, MIGA1, RPS19BP1, TYW1, MRPL28, CLK2, SLU7, CLN3, ARFGAP2, RFNG, KDELR3, ARV1, HYLS1, SDF4, FAT1, TRMT61B, FAM13A, DOLK, COP1, NTPCR, RTL6, BANP, MMP11, ARFRP1, USP45, ZCCHC17, CDK5RAP3, POLR2B, PRKAG1, NCOA5, THYN1, NOP14, COL5A2, ADNP2, SURF6, NCAPD2, PARP9, CHKB, MRM3, ZNF629, ZNF225, POP7, MARVELD3, NIPAL3, PSD4, PDIA4, MTX2, ZDHHC12, GMDS, ESRP1, ZBTB33, PARL, RNASEH1, PCCB, METTL22, IP6K1, SLC31A1, ALG12, GPR160, NHSL3, RFX5, NT5C3B, COMMD2, EXOC2, PAK6, ERMARD, EI24, FAM222B, ZFAND2A, VRK1, NSMCE2, LSR, ABL1, APPL2, RNASE4, SLC35F2, CRK, LCOR, WDR13, HELZ, ITFG1, TSPAN17, SNX4, ENTPD5, ABCB6, NTAN1, TRAFD1, PLK4, HMGCL, PAXIP1, MKI67, CTBP1, ZNF622, NADK, NCK2, CARS1, GAR1, WASHC5, SNRNP25, ATP5IF1, LARS2, CCT5, LLGL1, TTLL12, IFNAR2, TK2, RAB26, PXDN, E2F4, LPAR2, DCTN5, SLC35A5, PGS1, SH3RF1, WDR25, VPS4A, SPOUT1, BTBD10, MBTPS1, ACER3, MRPL12, KNOP1, BOD1, HNRNPA0, MMP9, UBQLN1, ARL1, IDH3B, UBXN2A, ISOC1, FEN1, CDC50B, ISG20L2, WIPI1, THOC2, UBLCP1, TMEM69, RNPS1, SLC25A38, CENPK, SLC5A3, YPEL3, ZFAND2B, AKAP1, PCSK7, CDK7, CACNB3, GALE, PIDD1, DIPK1A, STRN, CTHRC1, GARS1, INTS5, MRPS18B, TMED1, PSMD4, MGME1, HDAC3, SMYD3, HES6, SAMD4B, TMPRSS4, TCTN1, CD3D, TTK, RETREG2, SCYL2, HEATR6, FUCA2, HYOU1, EXOSC7, HNRNPDL, JUP, ZCCHC7, URGCP, PHF13, R3HDM4, REV1, CTDP1, PAQR4, ZC3H7A, ERCC3, PLPPR2, SAAL1, ACSS2, CASP3, SULT1A1, INO80B, ARHGAP17, SRP72, ZNF691, FNTA, DMAP1, COL6A3, CNOT11, GPS1, CEP350, CMTR2, GSK3B, ECI1, TMEM62, TIMM10, GMEB2, LZTS3, DLD, MORC4, BRD9, ASB6, PRRC1, DHX16, MAP3K5, GID8, RAI1, BCAT2, TIMM29, ATP5PB, TTC13, VPS26C, KLHDC8B, TULP3, SFXN1, TSKU, NTHL1, HSDL1, KRT80, POLR2C, TRUB2, PARP16, NHS, ATAD3A, UPP1, NUP43, SEC24C, GFPT1, C17orf58, ASAP2, TYK2, SNX11, CTSV, USP3, CTPS2, MLLT6, RC3H2, FBH1, NOA1, CCDC167, NSDHL, SPRY4, RGL2, DDX23, UCHL3, ERAL1, GTF3C1, TTI2, CEP55, NABP2, PNKP, SELENOO, CHD1, DENND2D, TMEM268, STAM, LIPH, GORASP2, AIFM1, NSFL1C, UFSP2, NEK2, RANBP3, SLC43A2, PMPCA, EBAG9, DDX41, ZNF211, HMGB3, SLC35A4, MED6, EWSR1, GFUS, FAM217B, FAF2, SRGAP3, RBL2, MRPS33, PCMTD2, PLOD1, LRPPRC, MXRA5, NMD3, OGFOD3, ARFGEF2, JKAMP, BRPF1, SF3B4, DUS2, ARMCX2, ITM2C, CNNM3, GDI1, SCRIB, TSSK3, LDAH, SLC61A1, SEC23IP, ZWILCH, PARN, CCNB1IP1, SNRNP40, TRIP13, WRN, TPD52L2, SHQ1, ERO1A, SDHC, LUZP1, SP1, THOC1, ACP6, MOV10, KLHL12, RNF10, MRPS23, SSNA1, CA11, RASA1, CC2D1A, KIF20A, PAFAH1B3, STK39, MED19, RRN3, EIF4G1, NELFB, KEAP1, BPNT2, SCAMP3, NUDT18, CRCP, RAP2C, MRPL27, EEF1AKMT3, SPDL1, NR2C2, SLC25A10, CMPK1, AGA, CADPS2, PARP3, ACACA, ITGAM, EXOSC5, LTAP1, ENOSF1, DIABLO, IVD, SREK1, APBA3, HSD17B8, PPP3CB, EPHA4, PRAG1, COX15, CHCHD1, NUFIP2, WDR46, SF3B3, BMP8B, KDM5B, RANGAP1, DECR2, INTS1, TTYH3, C8orf33, ME2, ATPSCKMT, CSE1L, ALDH18A1, RPIA, SEC23B, DGAT1, TRA2A, MELK, NOL6, TMCO1, PMM2, MIF4GD, ZNHIT3, BIK, MRPL57, RAB1A, ATF5, LYPLA2, ZMYM4, SENP2, PWWP3A, ISCA2, CCDC24, FEM1A, SLC35E1, BUB1B, KRIT1, CHMP1A, BUD23, AGR2, RAMAC, STK32A, ATL3, PAG1, COL6A2, RBBP4, SPATA20, SMARCB1, ZMYM1, PAF1, MPZL2, TRIP4, GIPC1, BTN3A2, PINK1, PLPP2, RHPN2, DUSP12, ZNF721, FLAD1, ATP13A1, EIF2B2, HIP1R, NREP, MAP7, SLC4A2, PROM2, C1orf122, C2CD2, DPCD, THUMPD2, RPF2, TEX264, TMEM187, TFAM, FLII, DDX17, FUT2, VPS26B, ELOF1, PRMT5, PPP2R3A, AIMP2, GGCX, KIAA0319L, SLC67A1, NOC3L, LANCL2, TMTC4, SNRNP27, RWDD4, TEX261, MRPL9, DEF6, SSR1, SLC30A5, UBR5, STK36, PTGFRN, RAB38, PIAS4, C15orf61, UBTD2, MSI2, HADH, FCSK, LETMD1, SEC22A, CKAP4, CNOT6, ZBTB48, UBAP2L, MANBAL, ZNF696, PLPP6, CLUH, KDM2B, PUS7, KIF15, TFDP1, NUBP1, PRRT3, NDC80, SPIN3, ICMT, ZNF217, THBS2, AP5S1, MYO9B, NMRAL1, ZSCAN9, TMEM63A, GCNT3, CENPM, SH2D4A, KAT8, MUS81, ZRSR2, STAP2, CDC123, VCF1, RECQL, METAP1, C2orf68, PBX3, GFM1, KDM3B, MTX3, HOOK1, PMF1, ANGEL2, ZBTB43, ZNF16, SUV39H1, UBFD1, RHOBTB3, FAM53C, SMUG1, MTR, RHNO1, SLC41A1, PPME1, POLB, DVL2, ASB13, CHUK, DYRK2, COQ6, SRP54, RMP64, PUDP, SLC25A1, KIAA0753, LDLRAP1, IGSF9, RAB40B, RBM12, NKRF, DPY19L4, MACF1, KIF26B, SGPL1, ARMH3, RFC5, PEX11B, POGLUT3, FBXO8, HAUS2, ALDOC, GNA12, ZFP91, PLXNA1, PHIP, MTMR4, IGFBP3, RAB2A, ABHD17C, PRKAB2, CRABP2, PAAF1, PRPS2, FOXRED1, KMT5B, RMI2, ANTKMT, BCR, CST1, ABCC3, ZNF500, MLEC, COL11A1, PIAS3, SPTLC2, ADM2, CNEP1R1, CRAT, BTAF1, SELENOI, LDOC1, SLC25A46, SLC23A3, LPIN2, XPC, GLB1L2, GOLM1, TRIT1, TOR1A, CTCF, RHOT2, ZZZ3, ZNF660, POLR3C, PREB, TMEM41A, NUDT16L1, ANKRA2, LRRC47, DNAJA2, IP6K2, DCTN1, RPS6KA2, DLX3, CDS1, MYO1C, POLR2L, CDC42BPA, EIF2AK1, ARAF, STXBP2, RBCK1, DSG2, GLOD4, EP400, S100A14, CBX5, HNRNPR, CLTA, HDGFL2, ELMO2, FAM219B, SNRPC, LACTB2, PGAP3, N4BP1, PEX19, NFE2L3, SRSF7, NUP155, ANKRD49, PLEK2, DUS1L, RBM15, SBK1, MICU1, HNRNPUL2, FASTKD1, VPS72, RPS6KB2, LYPLAL1, XPO6, G3BP2, ZFP90, PRPSAP2, PIGB, ETFB, ZFAND6, TRMT2A, SRRT, UNC5B, ACIN1, GPT2, SRPRA, SMG5, MAP1S, SYTL1, C6orf141, MTMR2, GOLPH3L, ULK3, GDE1, SPATS2, RPRD1A, CNPY3, WDR55, TOP2A, ANLN, ASPSCR1, ADNP, MAPK1IP1L, TARBP2, AP5M1, MAIP1, PTGES, NPLOC4, CHEK1, CANX, ORC2, FICD, CHTOP, HDHD3, YDJC, MIPEP, ENTPD6, MKKS, ADPRS, GNPDA1, PPM1G, ANKRD17, NAA38, UBE2G1, GM2A, ZNF408, CISD2, HOXB7, GSDME, NKIRAS2, MMADHC, AP3D1, MND1, KNTC1, EEF2KMT, BLTP2, PLEKHN1, ADAT1, FIG4, ZNF248, SEMA4B, MAPK6, TTPAL, ERBB3, BICRA, ADAM15, TMEM222, RECQL4, LRP11, MAN2A1, S100PBP, PTRH2, MRPS22, MRGBP, LIME1, GOLGB1, ITGA2, MRTO4, ZFAND1, LARP4, PRKCZ, MUL1, DDX50, PPCS, INAVA, SLC46A3, STX6, TIMM8A, PTS, ABRACL, FAAH, KIF14, MEF2D, KCNS3, FKBP2, RAVER1, MST1R, AUP1, ABHD16A, SYAP1, GPRC5C, HUWE1, SLC5A6, ATP9A, NDUFAF2, GYS1, AKAP8L, FHL3, XIAP, MAF1, CDCA5, ETV6, QNG1, CDCA7, MICAL1, SLC39A10, WRAP73, EXTL3, POC5, SMIM1, GALNT3, TRIM38, CCNK, MNT, EXOSC6, NPEPPS, SPATA2, STIL, ABCE1, PYROXD2, PPFIA1, PSMG1, CORO1B, UGP2, PIGV, ARPC5L, TRIP12, WSB1, PARD6A, TMEM208, CCNA2, TYMS, DDX18, LDAF1, UGGT1, MRPL16, RB1CC1, CLDN12, NIT2, SEMA4D, TMEM184A, CDCA8, COX5A, NAXD, ZBTB9, TMEM184B, RPP40, BRI3BP, OXLD1, RNF24, YTHDF3, RMDN1, C1orf74, CDH3, CDC23, ADO, TMED4, SSH3, ATG12, COG4, FAXC, ZNF322, NICN1, CPNE1, TBPL1, COL10A1, CNOT8, GPC6, ENC1, TOMM70, MED16, TCIRG1, BIRC6, KLHL28, PAK1, CSNK2A2, MRPL30, ACOX3, DNAJC24, HLTF, TFAP2A, SCAND1, PLS1, CSTF2T, TAOK1, DNAL4, NAA60, RNF220, RCC1, MCM2, CNOT2, TRRAP, RCAN3, CEP85, GYG2, VPS52, UBE2L3, TRIM51, HMMR, SAFB2, MPZL1, HARS2, FERMT1, MTERF3, UBE2J2, WDR5, XPR1, HERC2, PPP2R5E, FUNDC1, VPS41, PRKDC, PARP14, ACP2, COPE, UTP4, TBC1D25, DHRS13, QSOX2, DMTF1, LNPK, BET1, NIPA2, AUNIP, XDH, ATP5MC1

Column: IANN_A_2112070_SM5280.xls-Table_S3-Unnamed_2
Caption: Supplemental Material  Click here for additional data file
Genes (213): GPIHBP1, EMCN, LAMP3, ZBED2, ALKAL2, TUBB6, ARRB1, MARCO, KANK3, FPR2, CLIC5, DSE, TLR4, VSIR, TIE1, CELF2, ALOX5, DNASE1L3, FHL1, ECSCR, AGTR1, SYT15, C1orf162, DES, N4BP2L1, ACVRL1, STARD8, CCN5, CFP, GPC3, DUOX1, RGS18, CA4, PDPN, B3GALNT1, CAVIN1, AGER, TMEM88, MT1M, CARD16, TBX4, FGD5, FAM204A, HSPA12B, MCEMP1, GMFG, FGFR4, HIGD1B, ICAM2, LGI3, FAR2, LMO7, ARHGEF26, FGFBP2, DENND3, GPR4, HYAL1, PEBP4, LYVE1, CD36, GLIPR2, PARVB, DPEP2, RS1, ARHGAP31, PKNOX2, RAMP3, PRKCB, CALCRL, SOX17, AKAP12, FMO2, LATS2, GPR146, RAP1A, CDKN2B, ST6GALNAC3, CAV1, IL3RA, EFCC1, C18orf21, SLC16A5, ZEB2, SCARA5, SNX2, GPM6A, ITGAX, LIMS2, TCF21, CORO2B, STX11, HHIP, KANK1, S100A3, ADGRE1, NLRC4, SH2D3C, AOX1, RAI2, OSCAR, EXOC6, CCM2L, RTKN2, EML1, PLAC9, FABP4, LSS, FCN3, PRAM1, SCEL, ADAMTSL3, CDH13, GDF10, PXK, STXBP6, TNNC1, ENTREP1, CXCL5, AP1M1, CAMP, SASH1, LILRB2, LPL, KLHL6, CAVIN2, PTPRB, SPOCK2, ADGRE3, SERTM1, MYOC, LAT2, DACH1, ESAM, ADAMTS8, CDH5, RHOJ, CLDN18, CCL23, CCDC85A, PDZD2, EDNRB, HOXA4, SEMA6A, PCOLCE2, FIBIN, BST1, CYYR1, IL17D, GPD1, RASGRP2, FRY, JAM2, SORBS1, RASIP1, SH3GL3, CAV2, HBB, CLEC14A, PLPP3, ROBO4, SLC11A1, ABHD6, HSPB2, SLIT3, SHANK3, ADAMTSL4, GRK5, MYCT1, FOXF1, SGCG, TLR8, GKN2, APOBR, GIMAP6, COLGALT2, RETREG1, ADTRP, NCKAP5, USP53, S1PR1, GIMAP8, LRRC32, KL, SAMSN1, NOSTRIN, MEFV, FAM107A, SNCA, SRPX, LIN7A, PTPRM, PECAM1, ANOS1, AQP4, ABCG2, PRX, ADRB2, FAM110B, COL6A6, CD300LG, ABCA8, THBD, VIPR1, FPR1, TMEM74B, CDO1, LHFPL6, OTUD1, SLC6A4, TEK, FCN1, PIP5K1B, AFAP1L1

Column: IANN_A_2112070_SM5280.xls-Table_S4-Unnamed_1
Caption: Supplemental Material  Click here for additional data file
Genes (1698): NTPCR, ADPRS, PLEK2, MRPL27, ARMH3, CKS1B, RAMP3, PLPPR2, AGGF1, CD36, U2AF2, COP1, GFPT1, PRSS22, TMTC4, GPS1, METAP1, NUP210, ZCCHC7, FAM53C, MST1R, LUZP1, CERK, PTRH2, SUGCT, RS1, P3H4, CTBP1, MMACHC, DVL2, UBN1, TSEN54, ERAL1, TIGD5, ZNF408, NUP85, NSDHL, AP1S2, FAT1, GRHPR, XRCC5, TMEM69, KLHDC8B, SIAH1, DAZAP1, HOOK1, CCT5, CTPS2, HES6, DHPS, NSMCE2, STAMBP, DHRS13, TMEM8B, C1orf74, ACTR1B, NIPSNAP1, CACNB3, DUSP12, COL5A2, ZBED5, SCARA5, ZWILCH, FBXO8, TOP6BL, GMFG, FCN3, ANKRD22, TENT4B, RPF2, FAM110B, SASS6, SF3B3, MSTO1, CLN3, EEF2KMT, RAB40B, WRN, MIPEP, RNPEP, LLGL1, NR2F6, SCAMP1, GALM, SAMD4B, COL6A3, ABCC3, SBK1, THAP11, RANBP3, UQCRC2, PHF13, CYB561, ADGRE3, LAMP3, PARD6A, BIRC6, CST1, POLR2L, EML1, ETV6, SPTLC2, LCA5, NSUN5, FRY, SNRPA, SPINT2, DENND2D, RGL2, SNIP1, SREK1, XPO6, BABAM2, GLIPR2, COG7, NMRAL1, CD300LG, LHFPL6, CMBL, METTL22, FIG4, C15orf61, LPIN2, ZNF691, ATF5, DDX42, NVL, TOMM70, C1orf122, LETMD1, GPD1, PDE8A, HYAL1, RNASEH1, SSR1, SLC11A1, MFAP1, POC5, ZBTB48, ZKSCAN3, RTKN2, JADE2, TMED1, SKIC2, MTR, SEMA6A, UBFD1, LEMD1, B3GALNT1, WDR46, SH3BP4, VKORC1L1, IKBKE, OCRL, CHUK, HSD17B8, PLPP5, AIFM1, P2RY6, UBE2D2, NUP35, HELLS, PMPCA, GDI1, SH3GL3, MRPS33, UBN2, KRT80, NOL6, RPS19BP1, SLC43A2, MTIF2, PRPF19, SEL1L, PIGV, CKAP4, CHCHD1, SEC23B, FUCA2, TRAFD1, SERTM1, SWI5, VPS54, HJURP, RBM15, TDRD7, CCM2, PLS3, RNF167, PMF1, STK39, APOBR, YPEL3, CNOT2, SPATA20, ICMT, RAB26, NFXL1, TAPBP, MRPL28, RCAN3, MLLT6, ATP5IF1, LRRC8D, RNF214, SLC61A1, S100A14, VPS45, PALB2, CNEP1R1, XPO7, SAMSN1, UBL4A, RABL6, NUP107, OSCAR, ABCB7, TP53I3, ZNF318, TCF21, PRRT3, MCU, ZSCAN9, COL11A1, EPHB3, ZNF211, RBM12, BAIAP2L1, UBQLN1, ZNF212, NHSL3, COMMD2, ZNF358, MRPS23, NAT10, GGPS1, LATS2, CLBA1, PARL, CDC23, CDC42BPA, PCCB, MELK, KIF26B, TNNC1, CNNM3, SFXN1, VPS41, CREBBP, MYOF, DHX32, ETFB, RFX5, RAP2C, TAOK1, CASP3, SLC6A4, SDF4, ACTR8, PCGF2, NAA60, UPF2, ACBD3, CDH3, ALG12, TTYH3, ARHGEF26, COX5A, USP3, MED20, ICAM2, CSE1L, UFSP2, ULK3, TRIM51, ZFAND6, C2CD2, CRAT, IL17D, MON1B, TTLL12, DDX41, NIF3L1, DUSP11, LZTR1, MRTO4, TMEM60, SETD2, PRMT3, LRBA, BFAR, TRIM45, PRPS2, RSKR, ABCE1, DDX50, NNT, GOLGB1, CCL23, SLC35E1, SLX4IP, GRK5, CDO1, FGFBP2, ASB13, CNN2, MMP11, CENPM, ATPAF1, CAVIN1, TRRAP, ENOSF1, MIGA1, RHNO1, CDK5RAP3, PCSK7, ZNF280C, PCMTD2, CCNB1IP1, RPS6KA2, IFRD2, ADAM15, UBE2L3, TMEM214, ACSS2, TK2, MRPL24, LGI3, WASHC5, ATP13A1, ERO1A, PSTK, RBL2, UBXN2A, GPR137B, CACFD1, KIF15, CA4, LDOC1, BARD1, TRMT2B, CORO2B, WWP1, LILRB2, CCNK, COA7, ATP9A, MIOS, TEK, CPNE1, MICU1, GPKOW, DERL2, CPSF4, PARVB, ESRP1, ENTPD6, PPP2R3A, HBB, SRXN1, NLRC4, SP1, AUP1, RHOD, DUS2, RNMT, COL6A6, HYOU1, UBR5, TTI2, AP3M2, HSDL1, MAP7, RNF121, N4BP2, NAA40, EFNA4, EMC6, SH2D4A, TEX261, DHDDS, SOX12, GTF2IRD1, ZNF791, TYW1, PI4KA, PSMG1, PINK1, NKRF, AOX1, CAVIN2, GPR146, RAB22A, PHIP, BET1, METTL13, CEACAM1, YTHDF3, MND1, GPRC5C, ZNF576, DES, CCDC167, PARP14, CALCRL, VARS2, NUSAP1, ACTL6A, ORC3, ENO2, VPS25, FAM107A, TRMT11, CEP85, STK36, VIPR1, COX15, DLX3, KDM2B, QSOX2, RITA1, SLC23A3, PXDN, IVD, ARL6IP4, STRN3, ZRSR2, SPDL1, PTTG1, GPC3, FIBP, SNRPC, ATP5MC1, ABCC10, BRWD1, PAXIP1, LMAN2L, HIRIP3, TRPM4, ZNF622, ARHGAP31, RECQL, SUB1, SAAL1, SMARCAD1, DPEP2, TBK1, LRRC8A, ANKRD46, LUC7L3, SH2D3C, PRKDC, UBAP2, PTPRM, SMIM1, BRD9, RMI2, IRF3, GRPEL1, ATG14, SIRT1, DTD1, PMEPA1, MAN2A1, RNASE4, TIE1, IDS, PANX1, PRRC1, SACK1D, MAIP1, SYTL1, PIGB, EXOC2, EWSR1, MAF1, EP400, ARMC1, THUMPD1, GTF3C2, TARBP2, RASIP1, TCIRG1, SORL1, KRCC1, GMPPA, TYMS, POLR2C, RNF24, PIGC, BCAT2, NCKAP5, LARS2, RETREG1, OIP5, TBX4, CDH5, ERMARD, SHC1, TRIAP1, NDUFAF2, SNX2, SSH3, SGPL1, FAM219B, GFUS, COX10, LNPK, ACER3, NIPAL3, ZCCHC17, C8orf33, PLXNA1, NPEPPS, GPIHBP1, FLII, NUCKS1, CLDN18, SMARCC1, RBM23, LIPH, API5, GDE1, LANCL2, CANX, PREPL, PAQR4, PRKCZ, PYCR1, MEF2D, AP1M1, NUBP1, PTGES, DDX23, HNRNPC, OSBPL3, ALG6, PIGQ, GPR4, TPD52, CHMP1A, TWSG1, RNF19A, LDAH, KIAA0319L, S1PR1, SIL1, TOR1B, LPAR2, NAXD, CMPK1, MYOC, TSSK3, CDCA7, MBTPS1, FASTKD1, YIPF1, BBS2, MXRA5, ISCA2, DIS3L2, BAG6, ZMYND19, STX6, DDX17, TUFT1, XDH, AGO1, C6orf141, MMADHC, FGD5, TMEM208, LAMTOR3, THUMPD2, SRRT, FBXO34, SLC5A3, STX11, PFAS, TFDP1, ZNF319, KIF14, CFP, C6orf136, AKTIP, INAVA, P4HTM, HAUS2, DUSP18, PFKM, BEX4, EXOSC5, HADH, KDM5B, VSIR, SLC16A5, NELFB, CC2D1A, AAMP, GANAB, SRPX, HHIP, ZFAND2B, OTUD1, TMCO1, ZNHIT3, ARFGEF2, HYLS1, CHD1, ZNF660, MLEC, THNSL1, CERS6, LIN7A, SGCG, OCIAD2, MRPL57, DDX27, WDR55, FOXF1, FBH1, FIBIN, POLE, CDCA8, ACIN1, USP9X, UBE2C, ASPM, RC3H2, POGLUT3, MRRF, PANK1, STAG1, SAPCD2, FAM222B, USF2, TLCD1, FKBP2, BIK, THBD, PUDP, RAB1B, PDHX, TSPAN6, TCTN1, JPT1, WLS, TRIM68, GPR160, KDELR3, SRSF7, PDPN, CDC50B, BST1, ZSCAN32, SLC39A11, ASB6, MAPK1IP1L, C17orf58, ZNF696, RHOT2, SDF2, MTX3, SNRNP25, SLC3A2, TNFRSF12A, C18orf21, XIAP, ANGEL2, ATAD3A, TENT4A, GSDME, IFNAR2, PTS, WDR13, RPP40, FHL3, IDH3B, ABCF1, KRIT1, TMEM115, UNC5B, TRIP12, CYGB, HIGD1B, NFE2L3, WIPI1, EIF2B2, TLR8, SYF2, SUV39H1, PWWP3A, REV1, LRRC42, MIMS2, SPATA2, PLPP6, SYAP1, STIL, DSE, COA5, NT5C3A, HAPSTR1, PSMD10, ZBED2, DACH1, GOLM1, YARS2, CCDC85A, VPS26C, PAG1, CLK2, HTATIP2, ARFGAP2, FOXRED1, CADPS2, ZNF239, FAM13B, PLPP3, NET1, PEBP4, NR2C2, RCC1, SAFB2, ADAMTSL3, PIAS4, MRPL9, C1orf162, E2F3, ADAMTSL4, EIF2D, SRP54, DECR2, KLHL6, GYG2, CISD1, ITPK1, AP5S1, CSTF2, ADCK2, ATAD1, CAND1, GRB2, SRGAP3, EBAG9, WRAP73, GALNT3, KLHL12, YY1, THBS2, SHB, URGCP, ERBB3, GCAT, UBXN4, ACP6, GMPR2, DGAT1, MRM2, PITPNA, ME2, CYB561A3, SPRY4, TSPAN17, MIF4GD, DMAP1, SELENOI, CTCF, TRUB2, GMNN, SMARCE1, GMDS, TMC4, TMEM184B, ATG7, COQ9, COG2, ASAP2, FUNDC1, IP6K1, TATDN1, ZNF248, RNF220, NICN1, BRI3BP, EDNRB, HDAC3, HSPB2, BCR, RAMAC, TMEM187, TUBA4A, RTKN, TPD52L2, SESTD1, STAM, POLR2H, KNOP1, DHTKD1, COQ6, ZBTB33, CISD2, TXNDC11, DEF6, TEDC2, MED16, JKAMP, NT5C3B, SMUG1, WDR5, SCAMP2, IP6K2, HIBCH, AP5M1, EIF2B4, MT1M, DDX39A, GMEB2, AKAP1, GOLGA1, AMMECR1L, KMT5B, RFC5, GSE1, ZMYM5, FAM162A, OXSM, LCOR, DHX16, PDIA4, TMEM63A, RRN3, PAAF1, USP45, RAB11FIP2, ARHGEF16, NUP42, STRADB, AP3D1, ATPSCKMT, CDCA5, ANLN, BAZ1A, EEF1AKMT3, MAP3K4, HERC2, DUOX1, UTP25, SEC16A, FAM217B, CTDSP1, E2F4, PGP, SRPRA, TOR1A, R3HDM4, HEATR6, PCF11, C1orf50, DNAJB2, BLTP2, GDF10, SPR, TCEAL8, COL10A1, DUS1L, CANT1, RBM28, B4GALT7, CHTOP, ZBTB9, PPIH, AIMP2, PIGS, EXOC6, ARMC10, CBX5, HMGB3, ABRACL, CDK5R1, DENND2B, GHDC, CLTB, RABEP1, AUNIP, NIPA2, DPAGT1, MED6, SLC67A1, ARMCX2, CAPN12, DSG2, FABP4, PDZD2, PGAP3, AGTR1, ST6GALNAC3, AGR2, RNF44, FCN1, FSAF1, ZMYM4, BRF2, GLB1L2, MCM2, KAT8, TRA2A, PNKP, ABHD6, ARFGAP1, LACTB2, LPL, POLR2D, ZNF629, TRIM26, ATL3, MRPS18A, MGME1, GM2A, MED19, SNCA, DIPK1A, MRPS22, PAF1, FRK, GNAI3, TMEM74B, COPE, IPO13, TMEM222, RAB38, KL, SECISBP2, UGGT1, ATG12, SLC35A5, ADM2, GKN2, MTFP1, SHANK3, NUP43, MYO6, MNT, LYPLA2, CDC25B, THOC1, GORASP2, HELZ, KHNYN, NUDT18, STRN, DNMT1, PYROXD2, RAB2A, SMYD5, USB1, WSB1, AGER, TJP3, ELMO2, UCHL3, SRP72, ATAD2, CWF19L1, BICRA, ZNF322, SNUPN, CENPK, ESAM, MPPE1, FNBP1L, XPO1, DCTN1, ATP13A2, AGMAT, MKRN2, PROM2, PGS1, FAR2, LSR, MOV10, MPZL2, CENATAC, C2orf68, PIGF, PIH1D1, HOXA4, UNG, FEM1A, AGA, TBC1D25, TFAP2A, AATF, DENND3, BMP8B, OGFOD3, TBCK, TTC1, SLC38A9, YDJC, ALDOC, PARP3, MACF1, DCTN5, RAB15, FERMT1, MCEMP1, PRKAG1, MPZL1, BTN3A2, PPL, CAMP, GYS1, RASGRP2, CMC1, LIME1, DPCD, CTDP1, MSI2, EPCAM, COL6A2, TTPAL, SLC25A38, PHGDH, TRIP4, HMGCL, SURF6, KDM3B, TMEM62, ANKMY2, MAPK6, GPAA1, TEX264, STXBP2, S100A3, CTHRC1, PPME1, POP7, RFNG, ISG20L2, EIF4G1, PAPOLA, CYYR1, EXOC3, CDC5L, SLC18B1, SAC3D1, NEK2, PSMD4, ATIC, GOLPH3L, ARRB1, ABHD16A, CRABP2, LAX1, SPOCK2, TMEM268, TNFRSF21, ITPA, ZDHHC16, SLC46A3, PSMG3, SELENOO, S100PBP, CLIC5, TSKU, IGFBP3, FMO2, TARBP1, CA11, NOTCH3, LONP1, COASY, FLNB, ZFAND2A, RMDN1, MED28, RHPN2, DRAM2, BUD23, TULP3, MORC4, NOC3L, SLC30A5, RB1CC1, AFAP1L1, ROBO4, UBE2J2, GNA12, KIAA0753, VPS26B, VRK1, LRRC47, ACBD6, PSME3, CPSF3, CDC25A, GIPC1, ELMO3, BABAM1, ACOX3, CCNA2, CHKB, KIF2A, IQCB1, VPS4A, DDX18, EXOSC7, RBM10, SLC5A6, RPE, LDLRAP1, ZNF581, RTL6, HDGFL2, NREP, ANKRA2, SLC25A10, NTAN1, CTSV, TMEM185A, NADK, GFM1, BANP, SLC35A4, PRX, TLCD3A, TMPRSS4, LIMS2, XPC, PLAC9, HNRNPDL, ENTPD5, F2RL1, FHL1, RBCK1, ZNF500, CDS1, DIABLO, PPM1G, GPC6, PPP2R5E, CLUH, RECQL4, BRPF1, CDKN2B, GID8, ITFG1, CLTA, NIT2, LEMD3, PRKAB2, GTF3C1, ETV4, KIF20A, TRAPPC9, ARHGAP17, ORC2, PIGU, PPCS, VPS52, FAF2, THYN1, SCRIB, BCL9, MARCO, HOXB7, MRPS18B, SEMA4B, SMAP2, ABCA8, TOM1, RBBP4, E4F1, HNRNPUL2, COPS6, MRPL12, LZTS3, DNAJA2, GARS1, DCAF4, CSNK2A2, FLVCR1, SLC41A1, CPSF6, ZC3H7A, MANBAL, DNAL4, ZNF839, DHX29, PHF20, CORO1B, GAA, PRAG1, TMEM254, ARAF, N4BP2L1, EPHA4, RAP1A, PMM2, EI24, ATL2, ADAT1, WDR25, SLC31A1, ANKRD49, NUP155, FBXO28, TRIM38, AQP11, RNF43, GIMAP8, PLS1, PTPN3, DOLK, DHX40, SMARCB1, SLC35F2, GIMAP6, KHDC4, GLYR1, MIS12, INSIG2, TIMM8A, AKAP12, UTP4, PRAM1, MAP3K5, DOLPP1, RMP64, MICAL1, CNOT8, ZEB2, LARGE2, ZDHHC12, PAK1, ABCG2, EIF2AK1, FGFR4, SCAND1, UBTD2, ALKAL2, TMED4, GOLGA2, DHX33, NCAPD2, DNAJC24, MED12, CLSTN1, FNTA, LRPPRC, NDC80, UBE2V2, DESI2, RAB1A, ITGAX, PIAS3, GPM6A, PTCD2, PPFIA1, STYXL1, TMEM88, MAN2B1, STAU2, CARS1, PRMT5, FPR1, TMEM138, CELF2, RUNDC1, SLC25A46, CAV1, ZDHHC13, TBC1D9B, FCHSD2, TMEM184A, SPOUT1, AKAP8L, STK32A, ADTRP, RINT1, STXBP6, GNPDA1, MTDH, UBE2G1, FAM13A, GUCY1A1, JUP, INTS13, ZDHHC6, KIF11, LMNB2, LRRC32, SPIN1, TXNRD1, SLC39A10, ZNF281, SAMD1, RAB2B, TTC17, CD3D, UBR7, DHX38, ARPP19, CCDC24, SEPHS1, FPR2, KIFC1, ISOC1, CLK1, CDK7, MEFV, TTC13, NQO1, SNRNP40, OXLD1, NKIRAS2, NRAS, PSAT1, ADNP, PKNOX2, LYPLAL1, NHS, GLRX2, RASA1, CEP55, MRPL16, MRGBP, RETREG2, SSNA1, ARPC5L, SULF1, GPT2, SPIN3, DMTF1, PCOLCE2, SPPL2A, BTAF1, MTERF3, PLPP2, KICS2, GGCX, PARP16, KCNS3, ILF3, ARV1, SMG7, SLC1A4, TRIP13, MTX1, SLC4A2, GSK3B, ECI1, SEMA4D, SCYL2, PAK6, SYT15, LRP11, EXT2, XPO5, APMAP, ELOVL5, ADGRE1, CDC20, NOA1, APBA3, ACP2, MUS81, CZIB, ANTKMT, PHB1, ALDH18A1, MYPOP, DLD, LTAP1, PPP3CB, AFTPH, RPS6KB2, FAM161A, SASH1, TIMM10, PEX19, LAT2, GLOD4, ABHD17C, JAM2, VCF1, ARFRP1, NTHL1, C2orf42, MYCT1, INTS5, FAM204A, FHL2, ABITRAM, MTA3, ITGA2, CEP350, EXOSC6, MCRIP2, DPY19L4, SLC9A7, COG4, STARD8, SRD5A1, HDHD5, RGS18, RNF10, DYRK2, SORBS1, TTK, ADRB2, FBXO31, RPRD1A, FLAD1, ANKZF1, PRKCB, CLDN12, SFXN4, SGTA, ASPSCR1, UCKL1, TSLIG3A, ALG8, FCSK, ITGAM, FIGNL1, HNRNPA0, KANK1, MRPL13, BTBD10, ARMC7, UHRF1, ALOX5, AQP4, ZKSCAN1, G3BP2, ZNF532, PLEKHN1, DCAF12, SPP1, CRCP, SPATS2, NOSTRIN, KANK3, GEMIN4, DLGAP5, PSD4, RPIA, NUDT16L1, CSTF2T, LYVE1, ENTREP1, MARVELD3, LARP4, ANKRD50, THOC2, NOP14, RWDD4, COLGALT2, CPSF2, MYO1C, RANGAP1, ANKRD17, RHOBTB3, ABCB6, RCOR3, PXK, PRRX1, ANXA11, DHRS1, HSPA12B, KNTC1, MAP1S, CSTF3, PLK4, ZCCHC9, TRMT61B, HMG20A, TRIM27, ELL3, POLR2B, ACACA, TLR4, RASSF6, ARPIN, TMEM41A, ACVRL1, CCM2L, POLR3C, SOX17, GORAB, SLIT3, SCRN1, INTS1, CENPF, SF3B4, CMTR2, ZNF16, HOOK3, USP53, KIF3B, SFT2D3, TM7SF2, YBEY, MRM3, EMCN, BUB1B, CDH13, ARL1, UBLCP1, PUS7, ATP5PB, SLC25A1, DCUN1D4, ZZZ3, ZBTB43, SEC61A1, RAI1, NAA38, APOOL, PIDD1, NABP2, PGAP6, SH3RF1, EFCC1, VPS39, N4BP1, TOP2A, ECSCR, CNOT6, IL3RA, FAAH, ENC1, PIP5K1B, NDUFAF1, CNPY3, TFAM, MTMR2, RAD51AP1, PBX3, ZFP91, LDAF1, CDCA4, DDX46, FTO, CLEC14A, RAVER1, ADO, CHEK1, TIMM29, CHST12, ELOF1, CDC123, FICD, MYO9B, GAR1, CARD16, TSPAN5, MLST8, PDHA1, STAP2, NDUFAF3, BOD1, SHQ1, UBAP2L, HDHD3, DNASE1L3, ZMYM1, XPOT, APPL2, ZFP90, TUBB6, QNG1, ZNF689, SNF8, MRPL30, COQ3, RAI2, EXTL3, ZNF721, CCDC86, PEX11B, NSFL1C, ANOS1, SNX4, ACVR1, ECI2, NMD3, MBOAT7, SULT1A1, MMP9, SLU7, FEN1, RNPS1, XPR1, ITM2C, SEC24C, SNRNP27, SEC23IP, NCAPD3, HUWE1, PREB, TRMT2A, CUL2, CAV2, CERT1, DENR, MUL1, CXCL5, HIP1R, MTMR4, MTFR1, UPP1, CCN5, RSBN1, PRC1, CNOT11, PITPNM1, BMF, NTAQ1, M6PR, CRK, PRPF3, TYK2, PIP4K2C, POLB, FAXC, HNRNPR, RFC1, GCNT3, PRPSAP2, SCEL, VPS72, CHPF, MRPL40, MKKS, SMG5, KLHL28, SMYD3, NCK2, PLOD1, ABLIM1, RHOJ, MKI67, TBPL1, COPB1, HMMR, ADNP2, ERCC3, CGGBP1, LSS, PTPRB, FUT2, AHCY, ABL1, STARD10, HARS2, GPCPD1, PTGFRN, SNX11, TMEM181, CHMP2B, NPLOC4, SEC22A, MTX2, GALE, GSS, AMMECR1, ZFAND1, PARP9, CKAP5, FAM174C, IGSF9, SCAMP3, NCOA5, PAFAH1B3, HLTF, PPAT, NT5E, ADAMTS8, LMO7, SENP2, SDHC, NUFIP2, PARN, TRIT1, PECAM1, ZNF225, INO80B, CNOT12, UGP2, UBE2Q1, ZNF217, DESI1, RBM4B, KEAP1, BPNT2
